Gene lists read by software from the paper's tables and supplementary files (Rummagene). Names were converted to human gene symbols, whatever the organism studied; row order is not kept.

Genes (26): SCD SMS GPT CHPT1 PLPP2 GOT2 PYCR1 PLPP4 ACSL3 LPCAT1 ASS1 CD36 CHKA PLA2G1B LPCAT4 ACCS CPA2 DGAT1 CDS2 SLC27A4 KRT19 AGPAT2 ELOVL1 ACACA ASL FASN
Column: mmc1.pdf-0-Unnamed_0

Genes (28): CD3E SFRP1 HS3ST2 LPCAT4 SAT1 SCD SLC27A4 AGPAT2 FADS2 GOT2 FASN SMS FABP3 GLUL CHKA PLPP4 ELOVL1 GPT KRT19 ACACA PLA2G1B PLPP2 LPCAT1 PLD4 ASS1 CPA2 DGAT1 PYCR1
Column: mmc1.pdf-1-SFRP1

Paper: PMC12177182
